Paper: PMC12619799
Source: Rummagene, which extracts columns of genes from supplementary tables. Genes are given as human symbols even where the study used another organism, and not in the table's order.

Column: 277_2025_Article_6582.nxml-Table_2-Gene
Genes (5): FBXW7, NOTCH1, PHF6, PTEN, USP7
